Source: Rummagene, which extracts columns of genes from supplementary tables. Genes are given as human symbols even where the study used another organism, and not in the table's order.

Genes (83): ACACA, ACTC1, ACTL6A, ADRM1, ALDH9A1, ASS1, ATP5ME, ATP6V1G1, CANX, CASP1, CHMP3, CUL4B, DCTN2, DCTPP1, DDX3X, EML4, ENO2, FDPS, GFPT1, GIT2, GNA12, H2AZ2, HNRNPCL1, HPRT1, HSP90B1, IGBP1, IGF1R, IKBKB, ITGA4, KYNU, L1CAM, MGLL, MYL4, NACA, NME1, NRAS, PDCD4, PHGDH, PIP4K2A, PIP4K2B, PIP5K1C, PLCB2, PLXNB2, POLR2E, PPIF, PSMA4, PSMA7, PSMB10, PSMB9, PSME1, RAB2A, RAC1, RAF1, RARS1, RBMX, RELA, RPL10A, RPL13, RPL14, RPL17, RPL18A, RPL19, RPL22, RPL27, RPLP2, RPS12, RPS13, RPS15A, RPS20, RPS28, RPS3, RPS9, RRM1, SARS1, SF3A1, SLC44A1, SNRPD1, STAT3, TRPV2, UQCRH, VARS1, VDAC1, ZMPSTE24
Column: Table_6.xlsx-Up_Pathway2Protein-Gene_name
Caption: between the IM-R group and the IM-S group, a fold change ≥1.5 or ≤ 0.**6**  Click here for additional data file

Genes (52): APOA2, APOA4, APOA5, APOB, APOC1, APOC2, APOC3, APOE, APOL1, AQP1, ARHGEF6, BHMT, C5, CALM1, CD247, CDK5, CFB, CFHR4, CLTB, COL1A2, COL6A1, COL6A3, CORO1A, CTSD, DIAPH1, DPP4, ESD, EXOC2, EZR, F11, FABP5, GANAB, GOT1, HCLS1, INPP5D, KLKB1, KNG1, LPA, MAN1A1, MAPK3, MSN, NCKAP1L, NHERF2, NOTCH3, PROC, PTPN1, RRAS, SLC2A2, TFPI, THBS4, TKT, YWHAE
Column: Table_6.xlsx-Down_Pathway2Protein-Gene_name
Caption: between the IM-R group and the IM-S group, a fold change ≥1.5 or ≤ 0.**6**  Click here for additional data file

Genes (125): ACACA, ACTL6A, ADRM1, ALB, ALDH9A1, APOA2, APOA4, APOA5, APOB, APOC1, APOC2, APOC3, APOE, ARHGEF6, ASS1, ATP5ME, ATP6V1G1, BHMT, CALM1, CANX, CASP1, CD247, CDK5, CES1, CLTB, COL1A2, COL6A1, COL6A3, CTSD, DBI, DCTN2, DCTPP1, DDX3X, DIAPH1, DPP4, EML4, ENO2, EXOC2, EZR, FABP5, FDPS, GANAB, GFPT1, GIT2, GNA12, GOT1, H2AZ2, HCLS1, HMOX2, HPRT1, HSP90B1, IGBP1, IGF1R, IKBKB, INPP5D, ITGA4, KNG1, KYNU, L1CAM, LPA, MAN1A1, MAPK3, MGLL, MSN, MYL4, NACA, NCKAP1L, NME1, NOTCH3, NRAS, PCYOX1, PDCD4, PHGDH, PIP4K2A, PIP4K2B, PIP5K1C, PLCB2, PLXNB2, POLR2B, POLR2E, PPIF, PSMA4, PSMA7, PSMB10, PSMB9, PSMD12, PSMD13, PSME1, PTPN1, RAC1, RAF1, RARS1, RELA, RPL10A, RPL13, RPL14, RPL17, RPL18A, RPL19, RPL22, RPL27, RPL30, RPLP2, RPS12, RPS13, RPS15A, RPS20, RPS28, RPS3, RPS3A, RPS9, RRAS, RRM1, SARS1, SLC2A2, SLC44A1, STAT3, TF, THBS4, TRPV2, UQCRH, VARS1, VDAC1, YWHAE, ZMPSTE24
Column: Table_6.xlsx-all_Pathway2Protein-Gene_name
Caption: between the IM-R group and the IM-S group, a fold change ≥1.5 or ≤ 0.**6**  Click here for additional data file

Genes (13): CASP14, EIF3B, ENO2, IKBKB, NACA, PSMA4, RANBP1, RPL13, RPL14, RPL22, RPLP2, RPS15A, USP5
Column: fonc-11-779567.nxml--Protein_Gene
Caption: consistent with proteomics and PRM results. The results are shown in Figure 6 and **Table 1**  The results of PRMRANBP1RPLP2ENO2USP5PSMA4CASP14NACAIKBKBRPL14RPL13RPS15AEIF3BRPL22

Genes (264): ACACA, ACAN, ACTC1, ACTL6A, ADRM1, AHSG, ALB, ALDH9A1, AP3D1, APEH, APMAP, APOA2, APOA4, APOA5, APOB, APOBR, APOC1, APOC2, APOC3, APOD, APOE, APOF, APOL1, APOM, AQP1, ARHGEF6, ASS1, ATL3, ATP5ME, ATP6V1G1, ATRN, AZGP1, BCHE, BHMT, C5, CALM1, CALU, CAND1, CANX, CASP1, CASP14, CCDC43, CCT4, CCT5, CD247, CD300LF, CDK5, CES1, CFB, CFHR4, CHMP3, CLTB, COG3, COL1A2, COL6A1, COL6A3, COPB1, COPS5, CORO1A, CPA4, CST6, CTSD, CUL4B, DAB2, DBI, DCD, DCTN2, DCTPP1, DCUN1D1, DDT, DDX19B, DDX3X, DES, DIAPH1, DMTN, DPP4, EIF3B, EIF3J, EIF3K, EML4, ENO2, EPN1, ESD, ESYT1, ETFB, EXOC2, EXOC8, EZR, F11, FABP5, FAF1, FAM234A, FDPS, FKBP3, GANAB, GC, GET3, GFPT1, GIT2, GLRX3, GMFB, GMFG, GNA12, GOT1, H2AZ2, HAPLN1, HCLS1, HGFAC, HMOX2, HNRNPCL1, HNRNPF, HPRT1, HPX, HSP90B1, IGBP1, IGF1R, IKBKB, INPP5D, ITGA4, ITIH2, KLKB1, KNG1, KPNA3, KRT80, KYNU, L1CAM, LGALS7, LPA, LRG1, LXN, MAN1A1, MAP3K21, MAP4, MAPK3, MGLL, MMRN1, MSN, MSRA, MYL4, MYOF, NAP1L1, NBEAL2, NCKAP1L, NF2, NHERF2, NME1, NOTCH3, NPEPPS, NPTN, NRAS, NSFL1C, NUCB1, NUDCD2, NUMA1, ORM2, OTUB1, PCYOX1, PDCD4, PGM2L1, PHB2, PHGDH, PIN4, PIP4K2A, PIP4K2B, PIP5K1C, PLA2G7, PLCB2, PLXNB2, PODXL, POLR2B, POLR2E, PON1, PPIB, PPIF, PPP1R14B, PPP1R7, PPP6C, PROC, PROZ, PSMA4, PSMA7, PSMB10, PSMB9, PSMD12, PSMD13, PSME1, PTPN1, PWP1, RAB2A, RABEP2, RAC1, RAF1, RARS1, RBP4, REEP5, RELA, RNPEP, RPL10A, RPL13, RPL14, RPL17, RPL18A, RPL19, RPL22, RPL27, RPL30, RPLP2, RPS12, RPS13, RPS15A, RPS20, RPS28, RPS3, RPS3A, RPS9, RRAS, RRBP1, RRM1, SAA4, SARS1, SASH1, SDF4, SERBP1, SERPINA4, SET, SF3A1, SLC2A2, SLC44A1, SNRPD1, SNX18, SORD, SORL1, SPTBN2, SPTBN4, STAT3, STAU1, STIP1, SYNCRIP, SYPL1, TF, TFPI, TGFBI, THBS4, TKT, TOMM34, TP53I3, TPP2, TRAP1, TRIP13, TRPV2, TSPAN18, UPF3B, UQCRH, USP24, USP5, USP9X, VARS1, VDAC1, VPS28, VPS35, VTA1, YWHAE, ZMPSTE24, ZNF185
Column: Table_5.xlsx-Regulated_list-Gene_name
Caption: detailed results of GO Term and KEGG pathway enrichment analysis can be obtained from **Supplementary Table 5**  Click here for additional data file

Genes (142): ACACA, ACTC1, ACTL6A, ADRM1, ALDH9A1, AP3D1, APEH, ASS1, ATL3, ATP5ME, ATP6V1G1, CALU, CANX, CASP1, CCDC43, CCT4, CCT5, CD300LF, CHMP3, COPB1, CUL4B, DAB2, DBI, DCTN2, DCTPP1, DCUN1D1, DDT, DDX19B, DDX3X, EIF3B, EIF3J, EIF3K, EML4, ENO2, ESYT1, ETFB, EXOC8, FAM234A, FDPS, GET3, GFPT1, GIT2, GLRX3, GMFB, GNA12, H2AZ2, HMOX2, HNRNPCL1, HPRT1, HSP90B1, IGBP1, IGF1R, IKBKB, ITGA4, KPNA3, KYNU, L1CAM, LXN, MAP3K21, MAP4, MGLL, MYL4, MYOF, NAP1L1, NF2, NME1, NRAS, NSFL1C, NUDCD2, NUMA1, PDCD4, PGM2L1, PHB2, PHGDH, PIP4K2A, PIP4K2B, PIP5K1C, PLCB2, PLXNB2, POLR2E, PPIB, PPIF, PPP1R14B, PPP6C, PSMA4, PSMA7, PSMB10, PSMB9, PSME1, PWP1, RAB2A, RABEP2, RAC1, RAF1, RARS1, RELA, RPL10A, RPL13, RPL14, RPL17, RPL18A, RPL19, RPL22, RPL27, RPLP2, RPS12, RPS13, RPS15A, RPS20, RPS28, RPS3, RPS9, RRBP1, RRM1, SARS1, SASH1, SERBP1, SET, SF3A1, SLC44A1, SNRPD1, SNX18, SORD, SPTBN2, STAT3, STAU1, STIP1, SYNCRIP, SYPL1, TOMM34, TRAP1, TRPV2, UPF3B, UQCRH, USP5, USP9X, VARS1, VDAC1, VPS28, VPS35, VTA1, ZMPSTE24
Column: Table_5.xlsx-Up_list-Gene_name
Caption: detailed results of GO Term and KEGG pathway enrichment analysis can be obtained from **Supplementary Table 5**  Click here for additional data file

Genes (122): ACAN, AHSG, ALB, APMAP, APOA2, APOA4, APOA5, APOB, APOBR, APOC1, APOC2, APOC3, APOD, APOE, APOF, APOL1, APOM, AQP1, ARHGEF6, ATRN, AZGP1, BCHE, BHMT, C5, CALM1, CAND1, CASP14, CD247, CDK5, CES1, CFB, CFHR4, CLTB, COG3, COL1A2, COL6A1, COL6A3, COPS5, CORO1A, CPA4, CST6, CTSD, DCD, DES, DIAPH1, DMTN, DPP4, EPN1, ESD, EXOC2, EZR, F11, FABP5, FAF1, FKBP3, GANAB, GC, GMFG, GOT1, HAPLN1, HCLS1, HGFAC, HNRNPF, HPX, INPP5D, ITIH2, KLKB1, KNG1, KRT80, LGALS7, LPA, LRG1, MAN1A1, MAPK3, MMRN1, MSN, MSRA, NBEAL2, NCKAP1L, NHERF2, NOTCH3, NPEPPS, NPTN, NUCB1, ORM2, OTUB1, PCYOX1, PIN4, PLA2G7, PODXL, POLR2B, PON1, PPP1R7, PROC, PROZ, PSMD12, PSMD13, PTPN1, RBP4, REEP5, RNPEP, RPL30, RPS3A, RRAS, SAA4, SDF4, SERPINA4, SLC2A2, SORL1, SPTBN4, TF, TFPI, TGFBI, THBS4, TKT, TP53I3, TPP2, TRIP13, TSPAN18, USP24, YWHAE, ZNF185
Column: Table_5.xlsx-Down_list-Gene_name
Caption: detailed results of GO Term and KEGG pathway enrichment analysis can be obtained from **Supplementary Table 5**  Click here for additional data file

Paper: PMC8724304
